Paper: PMC11400611
Source: Rummagene, which extracts columns of genes from supplementary tables. Genes are given as human symbols even where the study used another organism, and not in the table's order.

Column: mmc3.xlsx-Hoja1-Unnamed_1; mmc5.xlsx-Hoja1-Unnamed_1
Genes (9): F8, F3, ATP5PF, F7, F9, MAMLD1, F5, F10, F2
